Gene lists read by software from the paper's tables and supplementary files (Rummagene). Names were converted to human gene symbols, whatever the organism studied; row order is not kept.

Genes (56): OAS1 IL1A PSMD13 VAMP5 DBI APOL1 IL3 PTMA CD3E PIP IFITM3 APOL6 CXCL9 TIPIN TNFRSF10A MT1X LBHD1 DEFA4 IFI44 APOL3 PARP9 IFI16 CCL11 TNFRSF10B CCDC167 MT1H BSG SPN HMGA1 IFNB1 TNFRSF10D GBP5 SUMO1 IFNA2 FAS SP110 CD1A FCGR3A C1QA CD55 IL4 CD2BP2 BIRC5 ZWINT SGO2 CD3G XAF1 UQCR10 CCL7 SPAG5 CD164 AGTRAP IFI44L IFI27 UQCC2 MT1M
Column: 12977_2015_165_MOESM1_ESM.xlsx-Table_S1-Unnamed_0

Genes (55): IL4 IL3 IFNB1 MT1M CCL7 BSG IFI44 HMGA1 UQCC2 DBI DEFA4 XAF1 IL1A IFNA2 APOL6 CD1A C1QA SUMO1 PIP MT1H APOL3 TNFRSF10B IFI44L CD2BP2 IFI27 FAS GBP5 SPAG5 AGTRAP SGO2 IFI16 MT1X SP110 IFITM3 PTMA UQCR10 ZWINT TNFRSF10D CD3E CCL11 PSMD13 CXCL9 SPN FCGR3A VAMP5 APOL1 TIPIN BIRC5 OAS1 CD164 TNFRSF10A PARP9 CD55 CCDC167 CD3G
Column: 12977_2015_165_MOESM1_ESM.xlsx-Table_S1-Unnamed_1

Genes (196): DTX3L TCHHL1 FLG TNFRSF18 SLC26A3 PRG3 KNL1 GBP5 XRRA1 C1orf162 HSD17B6 PRG4 ZNF257 GIMAP7 RIPK3 SPAG5 ICAM2 LILRA6 SP140 APOBEC3A ATP1B3 CENPF MT1X HLA-A PRR13 PRAMEF2 SGO2 PTPRC RNASE2 TLR4 MX2 HERC6 MKI67 COL4A2 LRRC37A CTAG1A SLAMF6 EIF2AK2 CCNB3 CD86 SUSD1 MEFV MNDA APOL6 FCRL3 CBFB LAMP2 CD209 HLA-C LILRB4 PECR LAIR1 GCSAML PSG2 ZNF429 IFIT3 NMI EPSTI1 CD33 GZMB IFI16 KRTAP5-4 VRK2 ZNF679 TAPBP SP100 IFNAR1 ACP1 TROAP ZNF141 AHSG TSPAN8 CD72 CLEC4A HLA-B SSX7 SEPTIN4 IGFL2 HAVCR1 APOBEC3G OAS2 P2RX5 CIROZ GZMH MLKL ITGB3BP FPR1 IL18R1 HMMR MT1H SERPING1 TAP1 C4BPA SIGLEC9 NDUFB6 SMIM29 SLC31A2 CXCL9 TRIM5 PYHIN1 CASP1 HERC5 SP110 CD38 CD300C FCRL5 TNFSF10 CD58 AIM2 DEFB1 POLQ APOBEC3C SIGLEC10 TICRR CD300A APOL3 CAMP PARP9 SPATA31H1 IVL PCED1B SIRPB1 PAGE1 ZNF417 CEACAM3 ENTPD1 IFI44 LILRA3 NDUFB2 OAS1 PSG11 CENPO CASP5 ZBP1 MS4A4A ERICH1 APOL1 SPRR2G RAET1L PODXL TSLP MARCO BRCA2 CD4 GAGE4 ANKRD36 C9orf43 H2AP LILRA1 SLAMF1 IFIT1 TPRX1 TFB2M CDKN2A IFI44L GZMA CENPE RNASE3 HEATR9 TSBP1 BTN3A2 CASP10 FCGR3A APOBEC3F KRTAP19-2 ZWINT PLAAT4 NKG7 CLEC12A COA1 PARP14 CCR3 COX5A NAPSA CEACAM1 HSH2D HRNR LAIR2 USP26 CD3E RMP64 ZNF28 PHF11 TMEM126B SIGLEC7 APOL4 APOBEC3B GGH PTPRJ RPS21 HRC NDUFS5 LILRA4 GBP4 LILRB2 LILRA5
Column: 12977_2015_165_MOESM3_ESM.xls-Table_S2-Gene

Paper: PMC4434878
